Paper: PMC9939191
Source: Rummagene, which extracts columns of genes from supplementary tables. Genes are given as human symbols even where the study used another organism, and not in the table's order.

Column: CAM4-12-3222-s001.xlsx-Sheet4-Gene_Name
Caption: list of identified potential EMCN‐interacting proteins from Co‐IP and MS is shown in Table **S1**  Table S1  Click here for additional data file
Genes (175): ACTR2 ADD3 AHSA1 AIP AKAP6 ANKK1 AP2M1 APOBEC3B ARF3 ARID5B ATP5F1C ATP5PB BLM BOD1L1 BRIX1 C8orf33 CALML3 CANX CAPN1 CASZ1 CDK11B CHD7 CHLSN CLTB CNOT7 CNTNAP5 COG3 COPS3 COPZ1 COX7A2 CPSF4 CTNNA1 DBI DCUN1D3 DDX24 DDX50 DHRS2 DIAPH1 DIDO1 DLX3 DNAJB6 DOCK9 DSG2 EBNA1BP2 EEPD1 EGFR EIF1 EIF3M EIF4A3 EIF5 ELF1 EMC10 EMCN EPB41L1 EXOSC7 GFPT2 GLB1L2 GNL3 GPC4 GSPT2 GTF3C3 H1-2 H2AZ1 HDAC1 HOOK3 ITGA6 ITGB4 ITPKB KIF27 KMT2D KPNA3 LIMCH1 LIMS1 MAGT1 MAPKAPK2 MAPRE1 MAX MBOAT7 MCM5 MICAL3 MLEC MTA1 MTCH2 MYL12B MYL4 NALCN NAP1L4 NDRG1 NDUFB11 NDUFS2 NDUFV1 NIFK NOLC1 NUFIP2 OSBPL8 OTUB1 OXSR1 PABPN1 PASD1 PDS5B PEBP1 PI4KA PLS3 PMS1 PNKP POLDIP3 PPM1J PRPF40A PRPF8 PRRC2C PSIP1 PSMC6 PSMD12 PSMD14 PSMD6 PYM1 RAB11B RAB35 RAB5B RAD50 RBBP5 RBM27 RBM28 RFC2 RNH1 RPL18 RPL34 RPL39 RPL9 RPS29 RUNX2 S100A4 SAFB SAMHD1 SAPCD2 SARNP SEC23A SEPTIN8 SLC25A13 SLC25A6 SLC2A14 SMARCC2 SMC2 SNRNP70 SOD1 SOX13 SPCS2 SPG11 SQSTM1 SRP68 SRRM2 SRSF10 SRSF11 SRSF4 STOML2 SUPT5H TEAD1 TFAP4 TMEM43 TMOD1 TPM2 TUBA1A UBTF UTRN VAMP8 VN1R5 VPS35 WDR5 WDR82 XIRP2 XPO5 XRCC4 XRN2 YTHDF3 ZC3H15
